Paper: PMC12874413
Source: Rummagene, which extracts columns of genes from supplementary tables. Genes are given as human symbols even where the study used another organism, and not in the table's order.

Column: mmc5.docx-0-Table_S4_RT-PCR_and_qPCR_primers
Genes (6): AXIN2, GLI1, GLI3, NANOG, POU5F1, PTCH1
